Paper: PMC8173008
Source: Rummagene, which extracts columns of genes from supplementary tables. Genes are given as human symbols even where the study used another organism, and not in the table's order.

Column: 41525_2021_201_MOESM2_ESM.xlsx-P14-40-pY-Unnamed_10
Caption: The hemibrain and cortical transcriptome of two-week-old and six-week-old Ptenm3m4 mice (GSE593**1**)  Supplementary Data 1
Genes (503): DOCK3 METTL26 CAB39 CRMP1 MDH2 CDKL5 ARHGAP26 LSM2 MYO5A NCK1 GLG1 PDHA1 DPP3 NSF FN1 CAMK4 DDB1 TMEM121B HIPK3 CAPRIN1 PTS RAB2B SYT12 ADCY2 ITSN1 RPL31 MDH1 UBE2L3 EPS8 NLGN1 BMPR2 PAPSS1 MAP2 GPX1 MAPK3 NIF3L1 PNPLA8 INPPL1 VASP PALS1 WASL GIT1 NPEPPS RPL4 RPS10 C4orf33 SV2A DNAJA1 PURA VPS11 CPNE3 ADGRB1 PLD3 SHANK1 PIK3R1 KCNJ4 YES1 SNX4 JAK2 ARPC2 NAXE DISP2 RPL11 MAOB ASS1 TTC9B G3BP1 MAPK11 GUCY1A1 ANXA2 SIGLEC5 DTD2 TUBB4B PPP1CA RPS25 TPI1 KCNN3 DOK1 RPSA SEPTIN5 ARAP2 ATP1A3 MPZL1 ISOC1 APOB ARHGAP35 DNAJC10 RPL15 PLCG1 SNX33 SLC6A17 LETM1 PLPPR4 RPA1 MRGPRD CTNNB1 ENO1 DDX3X NDUFA3 MAP4K4 PGK1 CCT4 SFXN1 RPL35A VDAC3 DPYSL2 PSMA6 GUCY1B1 GABRA1 MAN2C1 CLCN7 IDH1 NUDT9 FOXB2 PCCA CCT3 SLC25A4 POLR2B TRAPPC1 GPRC5B DOK6 PPA1 RPL18 TUBB HSPA5 CPD VTA1 RER1 TMEM35A SHC3 DOK4 GRB14 SLITRK4 RPL6 RPL8 COPS3 PIK3CB DYRK3 DHRS1 HSP90AB1 CYFIP2 NCK2 LDHB ATP6V1H CDC50A GALR3 BPGM CRIP2 ACAD11 FBXL4 RPL7A FAM91A1 TIPRL PHB1 PCYOX1 NEFM PEAK1 ATP1A1 NUP133 LACTB2 UBA1 BRK1 ZIC5 MYDGF AP2M1 ATP1B1 NIPSNAP1 UROS CAVIN1 CYCS EFNA1 PGM3 OPALIN TBC1D17 RAB1A KBTBD11 WDR1 SYNJ1 RPL3 CPNE1 DOK5 DLGAP3 CMPK1 CPNE5 RPL13A NR2C2 ARPC3 VPS4A DCLK1 STX7 SYP FBXO41 MPC1 ATP5PD BASP1 APLP1 ATP23 CDK5 MAOA SRSF1 STIP1 PSMD3 CSNK2A2 GSTP1 BCS1L PRKCI CAMK2B CPNE4 BEGAIN RIDA MGST3 ILDR2 MYH10 HSP90AA1 DPYSL5 ALKBH3 DOK3 PREP IL1RAPL1 SCCPDH SYT11 CASKIN2 PRMT8 MT-CYB CRKL EIF3A VDAC2 TUBB3 CCT8 CSAD ATP6AP1 SYT3 ANXA6 PACSIN2 PGM2L1 ARHGAP33 ARHGAP42 KATNAL1 GPD2 PRKCD ANXA5 NSG1 TUBB2B PFKL MTMR2 ATP5PB RPL10A STAT5B PFDN6 VAV1 USP14 DNER CNRIP1 SYT7 NDUFA1 MYCT1 EEF1A2 ATP6V1E1 PYGB PSMB6 SPTBN1 CSNK2A1 GLUL TRHR HBA1 RHBDL3 NCEH1 WBP2 NPY NDUFV1 GPR158 ST8SIA2 DRG2 TARS1 OR2B6 RPS9 PHLDB1 PRDX1 EFHD2 STMN3 NDUFA8 CDH17 SLC25A5 ATP6V0D1 AGPS UBE2E3 PGAM1 SLC38A2 CPNE6 NT5DC3 NHLRC2 ERP29 CLTC RGS17 GRIN2B DNAJC5 FAM20B ALK NDUFB8 GSK3A CAP2 NETO1 APBB1IP JAM3 CROT APC2 PLD2 GLTP PHLPP2 CAMKV FLII WDR47 ACAT1 PHKB CDC42BPB UNC80 CLCN6 PSMA7 ATP2B2 NEFH PACS1 ATP6V1A SV2B MYH9 FIS1 PNPO GOT1 G6PD SPRED1 CCR8 NPL ATP6V1B2 RPL34 RPS3 GDI1 CPE SUPT16H IRS1 DDX3Y ELFN2 SLITRK2 CALU METTL25 DYNC1H1 SRGAP3 NEFL FKBP5 DOCK4 PRNP DRD5 CAMK2A VAC14 PTPRJ ACLY PLPBP PGM1 CERK EGFR ATP2B1 GUK1 LONP1 RAB10 TYW5 PAPSS2 PKHD1L1 RGS10 SMG1 EEF1A1 KCNJ3 AP3M2 PFKP NSG2 FASN PYGL ABCA13 PIGL AP2A2 LANCL2 RAB3A MAPK1 IRS2 HSPE1 DPP8 STXBP6 FARSB OTUB1 DLG3 SND1 MRPL58 CILK1 ROBO2 SLC4A4 KIF26A PGP RPL30 NDUFB7 CKMT1A RHEB CX3CL1 PSMC1 PSMB4 RPL21 LYRM1 PDCD10 NDRG2 OSTF1 ADPRH HAPLN4 SH3PXD2B GRIN2A CCT2 ME2 PSMB2 HSPA12A AMPH JUP CKB CTXN1 TSPYL4 HECW2 ECHS1 VPS36 PLCL2 NPDC1 ATG101 TUBB2A MT-CO2 ACAT2 THY1 SCG2 SLC25A11 GSK3B CA2 IMPACT HSP90B1 PTTG1IP GJA1 GOT2 TKT ERH FGR DBI ATP5F1A ASPA PSMA2 CHGB PIK3R3 CRK COPA PHPT1 DPYSL3 ATIC CNTN2 TAMALIN ALDOA PSMD11 DPP6 CSPG5 STAT1 SEPTIN7 PARD3 ATP1A2 ALDOC CAND1 GAPDH RPS2 DNAJB4 GMDS SWAP70 DNAJB5 PIP4K2A DTX3 CDK1 INA LSAMP SELENOW CAP1 RAN EIF3D NEGR1 RIMS4 CHST8 ALDH1A1 HSPA8 CNTN1 CBL SYT1 SMAGP AKR1B1 YKT6 LDHA ELOVL6 FLT1 GLUD1 NDUFB10 MOB4 RGS20 KCNJ2 PSMD2 ATP5ME IQSEC2 PSMB5 SLC25A3

Column: 41525_2021_201_MOESM3_ESM.xlsx-Table_1-Molecules
Caption: ways, consistent with the overall pathophysiological changes we observed previously in the Ptenm3m4/m3m4 neural transcriptome**2**  Supplementary Data 2
Genes (17): SMC3 CTSD CACNA1B MTA2 LMNB1 NRP2 KPNA2 APRT SLC1A3 TSPAN2 RAP1GAP MIF RPS24 UBE4A YES1 FLNA PIP4K2C
